Paper: PMC11307780
Gene lists read by software from the paper's tables and supplementary files (Rummagene). Names were converted to human gene symbols, whatever the organism studied; row order is not kept.

Column: fcimb-14-1439714.nxml-Table_2-Gene; Table_2.docx-0-Gene
Genes (13): B3GAT1, CCL5, FASLG, GZMA, GZMB, GZMH, HAVCR2, IL10RA, LAG3, NCAM1, PRF1, STAT1, TGFBR1

Column: fcimb-14-1439714.nxml-Table_3-Gene; Table_3.docx-0-Gene
Genes (19): CCL5, CCR1, FCER2, GZMA, GZMH, HAVCR2, IDO1, IL10, IL13, IL17A, IL1B, IL2RA, ITGAX, LGALS9, PDCD1LG2, PRF1, STAT1, TGFB2, TNFSF10

Column: Table_1.docx-0-Gene
Genes (24): CD2, CD274, CD28, CD3E, CD4, CD40LG, CD69, CD8A, CTLA4, GATA3, GZMK, ICAM1, ICOS, IDO1, IFNGR2, IL12RB1, IL18R1, IL2RG, ITGA4, ITGAL, ITGAX, KLRG1, PDCD1LG2, TGFBR2
